Gene lists read by software from the paper's tables and supplementary files (Rummagene). Names were converted to human gene symbols, whatever the organism studied; row order is not kept.

Genes (414): ABCB1 ABL1 ACACA ACLY ACSS2 ACVR1 ADAM12 AGRN AICDA AKR1C2 AKT1 ALB ALK AMY1A ANG APEX1 APOBEC3A APOBEC3B APOL1 ARID1A ARLN ASCL1 ASPG ASRGL1 ATM ATR ATRX ATXN2 AURKB B2M BANF1 BCL3 BCOR BCR BIRC3 BLM BRAF BRCA1 BRCA2 BRD2 BRD4 BTG1 C9orf72 CACNA1A CALCA CAPZA2 CASP3 CBLC CCND1 CCNE1 CD1A CD274 CD63 CD81 CD9 CDH1 CDH23 CDK12 CDK4 CDK6 CDKN1A CDKN2A CEACAM5 CENPA CEP76 CERT1 CGAS CHD4 CLTCL1 CNBD1 CNTNAP2 COL11A2 COX5B COX8A CREB5 CTC1 CTCF CTLA4 CTNNB1 CTXN2 CUL1 CUX1 CXCL1 CYC1 DAB1 DAPK1 DAZ4 DCLK1 DDX11 DEK DENND3 DFFA DFFB DHFR DHODH DHX9 DICER1 DKK1 DNA2 DNAH14 DTNA EBF1 EBNA1BP2 EEF1A1 EEF1AKMT3 EFNB2 EGF EGFR EIF1AX EIF5A EIF5A2 EME1 ENO1 EPAS1 EPCAM ERBB2 ERBB3 ERCC1 ERCC2 ERCC4 EXO1 EXO5 F2R FABP2 FABP4 FAN1 FASN FBXW7 FGF2 FGF20 FGFR1 FGFR2 FGFR3 FH FN1 FOLH1 FOXA1 FOXG1 FOXO1 FUS GAPDH GATA3 GFUS GLP1R GNA11 GNAQ GNAS GPC5 GREB1 GRIN2D GSE1 GTF2I GZMA H1-5 H2AC18 H2AX H3-3A H3C2 H6PD HAND2 HDAC1 HHEX HIF1A HIP1 HK1 HMGA2 HMGCR HSP90AA1 HSPA4 HSPA8 IDH1 IDH2 IFNG IGF2 IRF1 IRF3 IRF4 IRS4 ISL1 KEAP1 KIF15 KIR2DL4 KIT KLF5 KRAS KRT18 KRT19 LAMB1 LDHA LDLR LIG1 LIG4 LRP4 MACF1 MAP1LC3B MAP2K1 MAP2K7 MAPK1 MAPK3 MDM2 ME1 ME2 ME3 MECOM MECP2 MET METTL1 METTL14 MGMT MLH1 MMP2 MRAP MRE11 MRGPRF MSH2 MSH3 MSH6 MSX2 MT-CO1 MTAP MTOR MTX1 MUC1 MUC16 MUC17 MUC2 MUC6 MUS81 MYC MYCN MYD88 MYH14 MYH15 MYOZ2 NBN NCOA2 NEK1 NF1 NFE2L2 NFKB1 NIPSNAP2 NME1 NOTCH2 NPM1 NRAS NSUN6 NT5DC1 NTF3 NUCB1 NUMA1 NUP153 NUP62 ODC1 OGDH PAEP PALB2 PARP1 PAX3 PAX7 PAX8 PCBP1 PCMTD1 PDGFRA PDGFRB PDP1 PHOX2B PIK3CA PIK3CG PIK3R2 PKM PLXNB2 PMS1 PMS2 PNKP POLA1 POLI POLQ POLR2H POLR3A POLR3F POT1 POTEF PPARG PPP2R1A PRAMEF14 PRF1 PRKAA2 PRKDC PRMT5 PRPF31 PRRC2B PSG4 PSG5 PSG9 PTEN PTP4A2 PTPN11 PTPRC PYCR3 RAB3B RAC1 RAD21 RAD50 RAD51 RAD51C RAD52 RAD54L RAF1 RARA RB1 RBBP8 RECQL RELA RET RFTN1 RHOA RICTOR RNASE1 ROR2 RTCA RTEL1 RXRA SARS1 SDHA SDHAF2 SDHB SDHC SDHD SEC24D SEC61G SEPTIN14 SERF1A SERF2 SERINC3 SERTAD1 SETBP1 SETX SF1 SF3B1 SGK1 SIGLEC9 SIRT1 SKP2 SLC12A8 SLC16A1 SLC1A5 SLC26A4 SLC2A1 SLC39A4 SLC5A8 SLC7A11 SLTM SMAD4 SMARCA4 SMARCB1 SMARCE1 SMC3 SOD1 SOS1 SOX10 SOX11 SOX17 SOX2 SOX9 SP8 SPINK1 SPOP SQLE SREBF1 STAT6 STK31 STK38 STN1 SYNPO2 TAL2 TARDBP TBC1D15 TBC1D9 TBX2 TCAF1 TCAF2 TEAD4 TEN1 TENT5D TERF2 TERT TES TG TGFA TGFB1 TIMP3 TLR9 TNF TNFRSF9 TOPBP1 TP53 TP53BP1 TPR TREX1 TTN TWIST2 TXK U2AF1 UNCX USP13 USP53 WRN XPO1 XRCC1 XRCC3 XRCC4 XRCC6 ZFHX3 ZHX2
Column: 41598_2023_27962_MOESM2_ESM.xlsx-S2-Table_S2_eccDNA-relevant_genes_Curated_genes_from_the_literature_linked_to_eccDNA_in_humans
Caption: replication and autonomous replication motifs were compiled from NCBI (retrieved on 07/14/2022, Supplementary Table **S1**)  Supplementary Tables

Genes (160): ABHD5 ACD AHCY AKR1B1 ALG8 APEX1 APOBEC3B BAX BCL11B BMP3 BOD1L1 CCL20 CD40 CDC20 CDC37 CES2 CFL1 CHAF1A CHP1 CNBP CNIH4 CNP CREM CRY1 CUL4A CXCR4 CYCS CYP1B1 DCTPP1 DDX56 DEGS1 DFFA DHFR DIDO1 DNTT EEF1A1 EIF4E ERN1 F13B FAAP100 FEN1 GAPDH GINS1 GINS2 GLUL GPX4 GPX8 GSTO1 GTF2B GTF2H3 H2AX H3-3B HDAC4 HMCN1 HMGB1 HNF4A HNRNPA1 HNRNPC HNRNPH2 HNRNPU HPCA HPS1 HSP90AA1 HSPA8 HSPD1 ID1 ID3 IDH2 IFNB1 IL15 IL18 IL1A ING1 ITGB1 KDM4D KLF4 LEP LHCGR LHFPL3 LOXL3 LYZ MACC1 MCL1 MED1 MED27 MED8 MT3 MTAP NAP1L1 NEB NT5C2 NUCKS1 PALB2 PCBP2 PCLAF PDGFB PDHB PDLIM7 PIGA PLP1 POLE4 POLI PPIA PPP2R1A PPP2R5B PPP2R5D PRC1 PRF1 RAC1 RAD9B RAPGEF2 RARS1 RASSF5 RBBP4 RCC2 RNF216 RPL12 RPL26 RPL5 RPS14 RPS17 RPS3 RPS6 RPS9 SELENOS SETD2 SF3A1 SHH SIN3A SLC16A1 SLC25A5 SLC39A1 SLPI SP1 SP3 SPRTN SPRY2 STK11 STK38L SUMO2 SUV39H1 TADA3 TARDBP TBL1XR1 TET2 TFF1 THEMIS TIPIN TMEM127 TPI1 TPM1 TRMT6 UBA2 UBE2C USE1 UVRAG XRCC2 YBX1 ZNF217 ZNF750
Column: 41598_2023_27962_MOESM3_ESM.xlsx-S14-Unnamed_3
Caption: the enrichment analysis found 151 significantly enriched KEGG pathways (p-value < 0.05) (Supplementary Table **S13**)  Supplementary Tables

Paper: PMC9862248
